Paper: PMC9210618
Gene lists read by software from the paper's tables and supplementary files (Rummagene). Names were converted to human gene symbols, whatever the organism studied; row order is not kept.

Column: 12920_2022_Article_1292.nxml--GeneSymbol
Caption: discovered basing on the whole expression profile, including 31 upregulated lncRNAs (such as LOC100996671, A**2**)  Top 20 aberrantly expressed mRNAs in microarray for 3 pairs of inflamed and non-inflamed LHBT samplesAPELAC4BPAHCAR3HLA-DQA1L1TD1NELL1S100A12SLC7A14–FUT7JPH3LRRC7MPPED2OR10A5OVOS2S100A5SLC5A11TGM6
Genes (16): APELA, C4BPA, FUT7, HCAR3, HLA-DQA1, JPH3, L1TD1, LRRC7, MPPED2, NELL1, OR10A5, S100A12, S100A5, SLC5A11, SLC7A14, TGM6
